Source: Rummagene, which extracts columns of genes from supplementary tables. Genes are given as human symbols even where the study used another organism, and not in the table's order.

Genes (7): DLL1, DLL3, HES7, LFNG, MESP2, RIPPLY2, TBX6
Column: diagnostics-15-01587.nxml-Table_2-Gene

Paper: PMC12248465
